Paper: PMC8931970
Gene lists read by software from the paper's tables and supplementary files (Rummagene). Names were converted to human gene symbols, whatever the organism studied; row order is not kept.

Column: 12711_2022_712_MOESM2_ESM.docx-0-Gen; 12711_2022_712_MOESM2_ESM.docx-1-gen; 12711_2022_712_MOESM2_ESM.docx-2-gen; 12711_2022_712_MOESM2_ESM.docx-3-gen; 12711_2022_712_MOESM2_ESM.docx-4-gen; and 3 more
Caption: to be genotyped. All the results for the different scenarios are in Additional file **2**  Additional file 2: Table S1. Cumulated genetic gain, genetic variance and reliability observed in the GBLUP and BLUP scenarios over generations. Table S2. Cumulated genetic gain over generations for all ssGBLUP scenarios. Table S3. Genetic variance over generations for all ssGBLUP scenarios. Table S4. Reliability over generations for all ssGBLUP scenarios. Table S5. Efficiency of ssGBLUP in terms of their cumulative genetic response and reliability for all ssGBLUP scenarios when the genotyping criterion was the candidates’ own phenotypes. Table S6. Efficiency of ssGBLUP in terms of their cumulative genetic response and reliability for all ssGBLUP scenarios when the genotyping criterion was the candidates’ estimated breeding values. Table S7. GEBV reliability estimates observed for all ssGBLUP scenarios. Table S8. Proportion of genotyped candidates that were selected as parents for all ssGBLUP scenarios
Genes (6): C6orf47, PRB3, CLIC1, MSH5, BAG6, GPANK1
